Paper: PMC13523270
Gene lists read by software from the paper's tables and supplementary files (Rummagene). Names were converted to human gene symbols, whatever the organism studied; row order is not kept.

Column: v1.xml-Table_1-M2_gene
Genes (24): ADAMTS15 ADCY1 AKAP5 CD180 CD200R1 CD300LB CD93 CLEC4A CXCR1 DACT1 F13A1 FGD5 GPR34 HOMER2 ITGA11 MRC1 PARM1 PLXDC1 PLXNA2 PNPLA3 RASL11B TACSTD2 TMEM236 ZNF704
